Paper: PMC11655846
Source: Rummagene, which extracts columns of genes from supplementary tables. Genes are given as human symbols even where the study used another organism, and not in the table's order.

Column: 41420_2024_2264_MOESM3_ESM.xlsx-AbCtr-Unnamed_2
Genes (263): A2M, ACTA1, ACTB, ALB, ALDH18A1, ALYREF, ANXA2, APOA1, ARAP1, AUP1, BANF1, BCAP31, C3, CAD, CAMSAP1, CANX, CAVIN1, CDC42BPA, CEMIP, CENPE, CENPF, CLTC, COL5A1, CPS1, CRYBG1, CT45A8, CTNNB1, DDOST, DDX17, DDX3X, DDX5, DHX9, DLAT, DLST, DOCK6, DSG1, DSP, EEF1A1, EEF2, EFCAB14, EIF4A1, ELAVL1, EPPK1, EPS15, ERH, ERLEC1, ESYT1, FAU, FBL, FLG, FXR1, GAPDH, GBF1, GEMIN5, GOLGA5, H1-1, H1-3, H1-4, H2BC11, H2BC12, H4C16, HDGFL2, HLTF, HNRNPA0, HNRNPA1, HNRNPA2B1, HNRNPA3, HNRNPAB, HNRNPC, HNRNPD, HNRNPF, HNRNPH1, HNRNPH2, HNRNPK, HNRNPM, HNRNPR, HNRNPU, HOOK3, HPX, HSP90AA1, HSP90AB1, HSPA1A, HSPA1L, HSPA5, HSPA8, HSPA9, HSPB1, HSPD1, IGF2BP2, IGF2BP3, ILF2, ILF3, IMPDH2, JUP, KIF13A, KRT1, KRT10, KRT14, KRT16, KRT17, KRT19, KRT2, KRT23, KRT4, KRT5, KRT6A, KRT6B, KRT7, KRT76, KRT8, KRT9, KTN1, LRRC59, MB21D2, MOGS, MYH11, MYH14, MYH4, MYH7, MYH9, MYL12B, MYL6, MYL9, MYOM1, NEB, NEFH, NIN, NONO, NSUN4, NUCLEOLIN, OGDH, OGT, OS9, PABPC1, PABPC4, PABPN1, PANX1, PCBP2, PCBP3, PCMT1, PKM, PRDX1, PRPF40A, PRSS1, RAB10, RAB11A, RAB1A, RAB1B, RBM14, RBM39, RBMX, RIMS2, RPA1, RPA2, RPA3, RPL12, RPL13, RPL13A, RPL14, RPL15, RPL17, RPL18, RPL18A, RPL19, RPL21, RPL23, RPL24, RPL26, RPL27, RPL27A, RPL3, RPL30, RPL31, RPL32, RPL34, RPL35, RPL36, RPL38, RPL4, RPL6, RPL7, RPL7A, RPL8, RPLP0, RPLP2, RPN1, RPN2, RPS11, RPS13, RPS14, RPS15, RPS15A, RPS16, RPS18, RPS2, RPS20, RPS23, RPS25, RPS26, RPS27, RPS27A, RPS3, RPS3A, RPS4X, RPS8, RPS9, RPSA, RRS1, RSRC2, RTN4, SEL1L, SFPQ, SLC25A5, SLC25A6, SMN2, SMU1, SNRPD3, SNRPE, SPECC1, SPIRE1, SRBD1, SRRM2, SRSF2, SRSF3, SRSF4, SRSF5, SRSF6, SRSF7, SSBP1, STOML2, SYNCRIP, SYVN1, TAF9, TFRC, TMED10, TMED9, TMEM167A, TMEM33, TMOD3, TOMM22, TOP2B, TP53, TPM4, TRA2B, TRIM21, TTC13, TUBA1B, TUBA4A, TUBB, TUBB3, TUBB4B, TUBG1, TUFM, U2AF1, UBR3, ULK4, USP9X, USP9Y, VIM, WDHD1, WDR36, XRCC6, ZNF157
